Paper: PMC11799378
Gene lists read by software from the paper's tables and supplementary files (Rummagene). Names were converted to human gene symbols, whatever the organism studied; row order is not kept.

Column: 41598_2025_88465_MOESM1_ESM.docx-20-Table_S2_Restrictive_panel_consisting_of_genes_curated_as_moderate_or_higher_level_of_evidence_for_pathogenicity_by_ClinGen
Genes (38): DSG2, NEXN, TPM1, JPH2, TNNT2, PRKAG2, TMEM43, MYBPC3, MYL3, GLA, DSC2, CACNA1C, RIT1, TNNC1, BAG3, MYH7, RAF1, LAMP2, DES, LMNA, JUP, MYL2, FLNC, PKP2, TTR, TTN, PLN, VCL, ALPK3, RBM20, PTPN11, CSRP3, FHL1, TNNI3, DSP, ACTC1, ACTN2, SCN5A
